Source: Rummagene, which extracts columns of genes from supplementary tables. Genes are given as human symbols even where the study used another organism, and not in the table's order.

Genes (16): APLF, CDC42, DIAPH3, ESR2, GAMT, HADH, ITGBL1, MAPK14, MYOD1, NFE2L3, OXR1, PTCD2, RANBP1, ROPN1, SLC12A7, SPAG9
Column: KBIE_12_2005915.nxml--Gene_symbol
Caption: analyzed RNA-seq data from the GEO database (GSE103236) and TCGA database. As shown in **Table 1**  GSE103236NFE2L3ITGBL1DIAPH3SLC12A7RANBP1SPAG9CDC42MAPK14OXR1MYOD1PTCD2APLFROPN1HADHGAMTESR2

Paper: PMC8810066
